Gene lists read by software from the paper's tables and supplementary files (Rummagene). Names were converted to human gene symbols, whatever the organism studied; row order is not kept.

Genes (11): ANKRD17, BHLHE40, CITED1, ELF4, EYA4, HOXD8, KEAP1, KLF11, LEFTY2, LHX3, SALL1
Column: bsr-39-bsr20182022.nxml--Transcription_factor
Caption: database also showed 12 up-regulated transcription factors in the placenta tissue of PE patients (**Table 5**)  GSE50783 database shows 12 up-regulated transcription factors in the placenta tissue of PE patients compared with those of healthy controlsHOXD8RBM9༌RBFOX2BHLHE40KEAP1LHX3SALL1CITED1KLF11ANKRD17EYA4LEFTY2ELF4

Paper: PMC6350042
